Source: Rummagene, which extracts columns of genes from supplementary tables. Genes are given as human symbols even where the study used another organism, and not in the table's order.

Genes (11): CCL2, CCL5, IL10, IL13, IL17A, IL2, IL3, IL4, IL5, IL6, IL9
Column: 12974_2015_Article_434.nxml--Cytokine
Caption: indomethacin on brain cytokines were measured using a Bio-Plex cytokine assay kit. Of the **2**  Effects of indomethacin on LPS-induced changes in cytokine levels in the brain. Values are means ± SEM in units of pg/mg protein (n)IL-1αIL-1βIL-2IL-3IL-4IL-5IL-6IL-9IL-10IL-12(p40)IL-12(p70)IL-13IL-17EotaxinGM-CSFIFN-γMCP-1MIP-1aMIP-1bRANTESTNF-α

Paper: PMC4660627
